Paper: PMC5760182
Gene lists read by software from the paper's tables and supplementary files (Rummagene). Names were converted to human gene symbols, whatever the organism studied; row order is not kept.

Column: v1.xml-Table_II-Gene
Genes (15): CHRNB2, CHRND, CHRNE, CHRNB4, CHRNG, CHRNB1, CHRNA3, CHRNB3, CHRNA6, CHRNA4, CHRNA9, CHRNA5, CHRNA7, CHRNA1, CHRNA2
